Paper: PMC7684976
Gene lists read by software from the paper's tables and supplementary files (Rummagene). Names were converted to human gene symbols, whatever the organism studied; row order is not kept.

Column: 12920_2020_822_MOESM8_ESM.xlsx-comparision-Gene_Symbol; 12920_2020_822_MOESM4_ESM.xlsx-工作表1-Gene
Caption: have been identified in previous HD studies. This information was provided in Additional file **8**  Additional file 8: Table S8. The comparison with the existing ML-based HD study, and whether these 66 genes are included in the known HD studies
Genes (63): FAM167B, SBNO2, SEMA3E, PPP1R18, AHDC1, SLC14A1, CIDEA, FOXO4, ACKR1, GOT1, ALDH1A1, FERMT3, SERPINA3, POU4F2, EML2, ZNF66, KLF10, RAB20, S100A8, KLHL42, NEFL, EPHX1, TEAD2, DOP1B, HSPB1, CIRBP, GEM, TBX15, FZD3, SLC52A3, MTSS2, CNOT12, CD37, EMP1, A4GALT, SCAMP1, PLXNB3, OTP, TMEM176A, NUAK2, C4B, HTR2C, FAM110C, SV2C, PRR12, SRSF5, ITPKB, PRKAR1A, B3GALT2, ATP1B1, SI, GLI1, TCIRG1, S100A1, ACTN2, IGFBP4, RIT2, CNN2, NUPR1, MIA, MT1H, CRYAB, TMT1B

Column: 12920_2020_822_MOESM6_ESM.xlsx-工作表1-Input
Caption: The union of the identified **6**  Additional file 6: Table S6. The enriched KEGG DISEASE, NHGRI GWAS Catalog, and OMIM of the identified genes
Genes (20): NUPR1, PRKAR1A, SCAMP1, C4B, NEFL, RIT2, SV2C, SLC14A1, ACKR1, KLF10, ATP1B1, KLHL42, HSPB1, EPHX1, ACTN2, CRYAB, MIA, FAM110C, MT1H, TCIRG1

Column: 12920_2020_822_MOESM3_ESM.xlsx-Coefficient-Attribute
Caption: evaluate its performance. The coefficients of the input genes are listed in Additional file **3**  Additional file 3: Table S3. The coefficients of the generalized linear model
Genes (261): ITPKB, OPALIN, CHML, C4B, NEFL, ARHGEF9, LDB2, MAP2K1, CIRBP, FAM167B, NRXN3, TMEM144, APOLD1, ATP2B1, RXFP1, INSL4, GEM, SLC6A20, DUSP4, RGS1, NEXMIF, NSG1, DCLK1, KLK14, PRELP, CRYM, TEAD2, VIP, ACKR1, HACL1, AEBP1, AHDC1, MGP, HILPDA, TAC1, FBXW7, PDLIM7, SLC16A9, SYT1, FERMT3, SCIN, CHGB, SEC23A, C4BPA, RPS4Y1, C10orf105, RIT2, NEGR1, PDE1A, KCNJ3, MIA, TBC1D9, CD180, TNFRSF1A, LAT2, SNAP25, EIF4A2, SI, CD74, SEMA3E, CA10, S100A9, ARL4C, TYROBP, ACTN2, SPP1, ADTRP, IL1R2, B3GALT2, ANK3, TMEM176A, CLTC, VPS4B, ARPP19, PRMT1, MT1G, HMGCS1, BEX5, GPSM3, ZBTB18, MAP1B, S100A11, SST, ATP6V1A, S100A8, RGS4, NELL2, ADORA3, FOXO4, CD14, IL18R1, IFITM2, KIFAP3, EML2, PITPNB, TMT1B, SPOCK3, TIMP1, ZNF66, CRYAB, VSIG4, RAB20, TCF7, IL6, GJA4, CAMK4, HSD11B2, ANGPTL4, SLC52A3, TNFRSF11B, CXCL1, NFE2, EVA1B, GNG2, C1R, ATP6AP2, ZFP36L1, PAK1, ADH1B, SLC14A1, PVALB, SRSF5, C1QL3, CNN2, PYGL, NMS, SLC2A5, MICALL2, EPHX1, IFI30, CD34, EFHD1, PCP4, KCNT1, DYNC1I1, LAMP1, CIDEA, SCAMP1, COPS4, FOLH1, MID1IP1, PLAC8, FGF12, IGFBP4, ATP1B1, RANBP6, APBB2, GLDN, GPR158, BCL3, OLFM3, KLF10, ALDH1A1, PRKAR1A, ENSA, TUBB6, OTP, PRR12, GRIA2, HSPA1B, TMSB4Y, HSPA1A, CD37, NUAK2, KCNK1, HIVEP2, HAMP, HCK, CES1, IL18, ITGA5, CDA, FGF14, GLI1, IFITM1, S100A10, GOT1, SERPINH1, TNFRSF10D, NIT2, PXN, KLHL42, FAM135A, CNOT12, LTBR, ATOH8, RSAD2, MSX1, HTR2C, PPP1R18, GABRG2, UCHL1, CBLN4, CACNB4, VASN, SV2B, PAK3, LCP1, SLC16A3, MTSS2, LILRB3, SERPINA3, SLAMF9, EMP1, H1-2, GFAP, NLK, DOP1B, FREM3, C1QA, BDNF, SBNO2, F13A1, PLXNB3, MT1H, PITHD1, A4GALT, PPM1E, PJA2, MKNK2, ZNF708, S100A1, WAS, SLC4A11, CHI3L1, KCNIP1, FBLN7, FCGBP, UBE2NL, SMAD6, RTN1, TINAGL1, EGR1, ZNF479, RAN, NELL1, FGFRL1, CEBPD, NEFH, CRH, POU4F2, ARID5A, FCGR2A, NMU, FAM110C, MT1HL1, TCIRG1, NUPR1, FZD3, TBX15, PLP1, PPEF1, BAG3, SV2C, ADSS2, GUCY1B1, RNASE2, HSPB1, ATP6V1B2, EPB41L3, TMEFF1

Column: 12920_2020_822_MOESM3_ESM.xlsx-Genes-Attribute
Caption: evaluate its performance. The coefficients of the input genes are listed in Additional file **3**  Additional file 3: Table S3. The coefficients of the generalized linear model
Genes (21): TMT1B, SEMA3E, KLF10, SV2C, CIRBP, EML2, ALDH1A1, GLI1, TBX15, SCAMP1, POU4F2, OTP, HTR2C, C4B, TMEM176A, FZD3, GEM, CD37, A4GALT, SLC14A1, PLXNB3

Column: 12920_2020_822_MOESM2_ESM.xlsx-Genes-Gene
Caption: trees and 49 non-redundant genes of the random forest are listed in Additional file **2**  Additional file 2: Table S2. The identified 30 decision trees and 49 non-redundant genes of the random forest
Genes (47): EPHX1, HTR2C, MT1H, ACTN2, ACKR1, CNOT12, SRSF5, S100A8, TCIRG1, FAM167B, CRYAB, FERMT3, PPP1R18, B3GALT2, MTSS2, IGFBP4, TMEM176A, CIDEA, S100A1, ATP1B1, DOP1B, SLC52A3, ZNF66, SI, HSPB1, NUPR1, FOXO4, FAM110C, MIA, RAB20, PLXNB3, KLHL42, SERPINA3, PRR12, PRKAR1A, ALDH1A1, SBNO2, SLC14A1, EMP1, RIT2, AHDC1, NUAK2, POU4F2, NEFL, GOT1, CNN2, TEAD2
